Gene lists read by software from the paper's tables and supplementary files (Rummagene). Names were converted to human gene symbols, whatever the organism studied; row order is not kept.

Genes (11): APC ARID1A BRAF EGFR FBXW7 KRAS NRAS PIK3CA RNF43 SMAD4 TP53
Column: ijms-26-00737.nxml-Table_A2-Gene

Genes (7): APC FBXW7 KRAS PIK3CA SOX9 TP53 TTN
Column: ijms-26-00737.nxml-Table_2-NAT; ijms-26-00737.nxml-Table_2-Unnamed_4

Genes (5): APC BRAF EGFR SMAD4 TP53
Column: ijms-26-00737.nxml-Table_3-Single-Cell_Sequencing

Paper: PMC11766235
